Source: Rummagene, which extracts columns of genes from supplementary tables. Genes are given as human symbols even where the study used another organism, and not in the table's order.

Genes (31): AKT1 KRAS RET KIT HRAS PTEN IDH2 JAK2 FGFR3 EGFR PDGFRA CTNNB1 GNAQ ESR1 NRAS AR CDKN2A TP53 ERBB2 GNA11 ALK FGFR1 PIK3CA BRAF FGFR2 GNAS TERT H3-3A MET IDH1 ERBB3
Column: 12885_2026_17180_MOESM1_ESM.docx-4-Gene

Paper: PMC13715185
